Source: Rummagene, which extracts columns of genes from supplementary tables. Genes are given as human symbols even where the study used another organism, and not in the table's order.

Genes (1430): ABCA4 ABCC9 ABCE1 ABCG1 ABHD17C ABRACL ACAD9 ACADS ACKR5 ACOT13 ACOX1 ACSF2 ACSL6 ACTN3 ACTR5 ACTR6 ADAM28 ADAM29 ADAMTS13 ADAMTS2 ADAT3 ADCYAP1R1 ADGRF3 ADGRG3 ADGRG4 ADGRL1 ADRM1 AEBP1 AFG3L2 AGAP6 AGBL5 AGGF1 AGPS AJUBA AK2 AKAIN1 AKAP14 AKAP8L AKR1C1 AKR1C3 AKR1C4 AKR1E2 ALDH1A1 ALDH2 ALDOB ALKBH2 ALKBH5 ALKBH7 ALKBH8 ALX4 AMD1 AMIGO1 AMMECR1 AMTN ANAPC4 ANGEL1 ANGPT2 ANGPTL1 ANGPTL4 ANK2 ANKRD13C ANKRD17 ANKRD35 ANKRD45 ANKRD54 ANKRD62 ANKRD65 ANP32E ANTXR1 ANXA11 AP2A2 APBA3 APC2 APH1B APLP1 APLP2 APOB APOBEC3D APOBEC3G APOL1 AQP9 ARAF ARFIP1 ARGFX ARHGAP30 ARHGAP44 ARHGEF25 ARL14EPL ARNT ASAH1 ASB8 ASCL3 ASH2L ASPA ASRGL1 ASXL3 ATF5 ATG3 ATL1 ATMIN ATP11B ATP1A1 ATP23 ATP4A ATP6V0D1 ATP6V1B1 ATP6V1H ATP8B1 ATR ATRAID ATXN2 ATXN2L ATXN3L ATXN7 AURKB AVL9 AZI2 B3GAT1 B3GNT3 B4GALT2 BAHCC1 BAIAP2 BAMBI BCL3 BCORL1 BDNF BHLHA15 BHMT2 BIN2 BMAL2 BMP2 BOD1L1 BPNT2 BRD3 BRIP1 BRWD1 BTN3A1 BUD23 C16orf54 C16orf95 C1R C1S C1orf146 C2orf69 C2orf80 C3orf22 C4B C4orf36 C4orf46 C5orf15 C8orf76 C8orf82 C9orf152 CA12 CA6 CACNB3 CALHM6 CAMK2B CAMK2G CANT1 CAP1 CAP2 CAPN6 CAPZA1 CASP1 CAT CATSPER1 CATSPERG CBFA2T2 CBLB CBX3 CBX4 CCDC106 CCDC112 CCDC154 CCDC179 CCDC27 CCDC43 CCDC54 CCDC70 CCDC88C CCDC92 CCL11 CCL2 CCL25 CCNC CCNH CCNL2 CCT7 CD1D CD200R1 CD27 CD274 CD3E CD8B CDH26 CDH7 CDK14 CDK2AP1 CDK5R2 CDKN1C CDKN2A CEACAM19 CEACAM6 CEBPB CELA3B CELF2 CENATAC CENPA CEP15 CEP20 CERT1 CES4A CETN2 CFAP77 CFAP96 CFL1 CGB3 CHGB CHID1 CHML CHMP2A CHMP4C CHRAC1 CHRDL2 CHRNA5 CHRNB4 CHRNE CHSY3 CHTF8 CHUK CIAO2B CIAPIN1 CIDEA CISD1 CKM CKS1B CLASP1 CLCN3 CLDN11 CLDN17 CLEC20A CLHC1 CLIC6 CLRN1 CLU CLVS1 CNOT1 CNTNAP3 COL12A1 COL1A2 COL27A1 COL4A6 COPB2 COQ9 COX6A2 COXFA4 CPEB3 CPLANE1 CPLX4 CPM CPPED1 CPT1C CREB3 CREB3L2 CREB3L3 CREBL2 CREG2 CRELD1 CRELD2 CREM CRLF1 CRYGC CRYZL1 CS CSF3R CSPP1 CT47A11 CT47A2 CT47A4 CT83 CTCF CTDNEP1 CTIF CTSF CTSH CUL9 CX3CR1 CXCL10 CXCL11 CXCL12 CXCL13 CXXC5 CXorf49B CXorf51A CXorf65 CYBRD1 CYP11B2 CYP24A1 CYP27A1 CYP2A13 CYP2A6 CYP2C8 CYP2E1 CYP4F8 CYS1 DACT1 DAD1 DAPK2 DAZAP1 DBNL DCSTAMP DCUN1D1 DDHD1 DDX41 DDX51 DEFB106A DEFB135 DENND10 DGUOK DLL1 DNAAF3 DNAH8 DNAJA1 DNAJB14 DNAJC12 DNAJC16 DNAJC30 DNAJC5 DNASE1L2 DNMT3A DNTT DORIP1 DPEP1 DPF1 DPY19L4 DRGX DSE DTD1 DUSP21 DUSP22 DVL2 DYNLT2 DYNLT3 DYRK2 EAF1 ECHDC1 EEF1A1 EEFSEC EFCAB12 EFHD2 EFNA3 EGFL7 EGR3 EHBP1 EIF1B EIF3J EIF4EBP1 EIF4EBP3 ELAC1 ELF1 EMP1 ENDOU ENG ENHO ENO4 ENPP2 ENTPD5 EPB41L4A EPDR1 EPGN EPHB2 EPX ERAP1 ERC1 ERG ESR2 ESX1 ESYT2 ETNK1 EWSR1 EXOC1 EXOC3L1 EXPH5 F13A1 FADD FADS2 FAM156A FAM186A FAM219A FAM221B FAM228A FAM90A1 FAM91A1 FBLN1 FBN1 FBN2 FBXL20 FBXO17 FBXO34 FCER2 FDPS FEM1C FGF11 FGF8 FHL5 FIBP FJX1 FKBP6 FMO5 FN1 FNDC8 FOXA1 FOXC2 FOXE1 FOXF1 FRG2 FSCN2 FSD2 FSTL3 FUS FUT5 FXR2 FXYD5 FZD8 GABRA1 GABRA5 GABRP GADD45G GAGE12C GALNT18 GALR2 GALT GATAD1 GBF1 GBP4 GBP7 GBX1 GDE1 GDF6 GEMIN2 GEMIN4 GEMIN5 GFAP GGA1 GGT1 GH1 GIP GJA8 GJB5 GJB7 GLA GLB1L GLMP GLUD1 GLYATL2 GNAI3 GNG7 GNRHR GOLGA5 GOLGA8B GP1BA GPAT4 GPC6 GPER1 GPR101 GPR153 GPR15LG GPR160 GPR183 GPR20 GPR35 GPRC5C GPRC5D GPRC6A GPX1 GPX8 GREB1L GRIK2 GRIN1 GRPR GSG1 GSK3B GSTM2 GTF2A1 GTF2A2 GTF2H1 GTPBP6 GTSF1 GTSF1L GUCA2B GULP1 H2AC21 H2AC25 H2BC1 H2BC26 H3-4 H3C12 H3C14 HAAO HACD1 HAPLN4 HDAC4 HDAC7 HDLBP HEG1 HERPUD1 HES5 HGSNAT HHIP HLA-DMA HLA-DOA HMBS HNRNPH2 HOOK2 HORMAD2 HOXA1 HOXB9 HOXD4 HRG HS6ST2 HSD17B2 HSD3B7 HSDL1 HSPB3 HSPBAP1 HTR3C HTRA3 HYDIN ICAM3 ICAM5 ICOS IDH3G IDO1 IFI27L2 IFNA2 IFRD2 IFT172 IGDCC3 IGF2R IGHMBP2 IGIP IGSF22 IGSF9 IL11RA IL17D IL17F IL17RB IL18R1 IL1RAPL2 IL21R IL25 IL2RG IL31 IL36G IL37 ING4 IP6K3 IQCB1 IQCF1 IQCK IQSEC2 IRF1 IRS1 ISY1-RAB43 ITCH ITGB3 ITPKB IZUMO3 JUP KANK4 KAT2A KAT6B KBTBD3 KCNA10 KCNC4 KCND3 KCNJ14 KCNJ2 KCNJ5 KCNK4 KCNS2 KCNV1 KDF1 KDM2B KHDC1L KIAA1143 KIAA1549 KIF11 KIF12 KIF20A KIF24 KIF4A KIR2DL1 KIR3DL2 KLF15 KLF17 KLHL12 KLHL15 KLHL36 KLK8 KLRC2 KLRC4 KRT5 KRT75 KRTAP15-1 KRTAP25-1 KRTAP27-1 KRTAP5-1 KRTAP5-5 KRTAP9-3 KRTAP9-9 L1CAM LAIR2 LASP1 LCE1B LCE3C LCTL LDB2 LDHB LDHC LEPROT LGALS16 LIAS LIN7A LIPG LLGL2 LMLN LMO1 LPAR4 LRP12 LRP5 LRRC2 LRRC3 LRRC61 LRRC70 LRRFIP1 LRRIQ1 LRRIQ4 LSM7 LST1 LTB LY6G5C MAB21L2 MACIR MAD2L1 MAFF MAG MAGEA2 MAGEB6 MAGEF1 MAGI3 MANEAL MAP1B MAP2K3 MAP2K7 MAP3K11 MAPK15 MAPK6 MAPKAP1 MAPKAPK2 MAPRE3 MAPT MARCHF9 MARS1 MASP1 MASP2 MBD2 MBD3L3 MCEE MCM7 MCM9 MCOLN1 MED11 MED25 MED9 MEFV MEST METTL1 MFAP5 MFF MFSD2A MIB1 MID2 MINDY4 MLEC MLIP MMACHC MMP11 MMP13 MOCS2 MORN3 MOXD1 MPHOSPH6 MPP1 MPZ MRAS MROH2B MRPL20 MRPL3 MRPL48 MRPL54 MRPS11 MRPS27 MRTFA MS4A18 MS4A5 MSLN MSX1 MTARC2 MTMR2 MTX3 MUS81 MUTYH MX2 MYH10 MYL7 MYNN MYOZ1 MYT1 N4BP2 NAA11 NAB2 NAF1 NAPSA NAT1 NDUFS1 NECTIN2 NEFL NEK10 NEK6 NELFB NEMP1 NHLH1 NHLRC3 NID2 NINJ2 NKAPL NKD2 NKX2-4 NLRP1 NLRP8 NME4 NME5 NME7 NOL6 NONO NOX4 NPIPA8 NR2F1 NRAP NRBF2 NRF1 NRXN1 NTHL1 NUAK1 NUDT11 NUDT4 NUP133 NUP155 NUP62 NUP85 NUSAP1 NUTM1 NUTM2B NWD1 OAS1 OAS2 OBSCN ODF2L OGDHL OLFM1 OLFM3 OPRD1 OPTC OR10A2 OR10H4 OR10S1 OR2B6 OR2D3 OR2T5 OR4C15 OR4D11 OR4F15 OR4N2 OR4Q3 OR51G1 OR51M1 OR51Q1 OR51S1 OR52I1 OR52K1 OR56A3 OR5D16 OR5D18 OR5I1 OR5L1 OR6C2 OR6P1 OR8J1 OSCP1 OSGEP OSM OSMR OTOF OVCA2 OVGP1 OVOL1 P3H4 PABPC1L2B PAFAH1B1 PAGE2 PALM2AKAP2 PANK3 PAPPA2 PARP10 PASK PBLD PCDHA3 PCDHA9 PCDHAC1 PCDHB14 PCDHGA10 PCDHGB3 PCF11 PCMT1 PCNP PCNT PCP4 PCSK6 PDCD6IP PDHX PDXDC1 PDYN PDZD8 PEBP4 PEDS1-UBE2V1 PEX16 PEX2 PF4 PFKL PFN4 PGBD4 PGD PGM2L1 PGR PGRMC1 PHETA1 PHETA2 PHF10 PHF12 PHF3 PHGR1 PHIP PHLDA2 PHLDB3 PIGO PIGR PIGY PIK3CB PIM3 PINLYP PIR PKD1L3 PKHD1L1 PKM PKP3 PLA2G4E PLA2G7 PLAG1 PLB1 PLCB1 PLCB2 PLCD1 PLCXD1 PLD4 PLEKHA8 PLEKHG3 PLEKHM1 PLEKHM3 PLK3 PLOD3 PLSCR2 PLXDC1 PLXNC1 PMS2 PNMA2 PODNL1 POLR1C POLR1E POLR3K POMK POU5F1 POU5F1B PPARD PPCDC PPIG PPM1L PPP1R12B PPP1R26 PPP2R2B PPP2R2C PPP4R4 PRAMEF19 PRAMEF2 PRAMEF6 PRB1 PRDM1 PRDM10 PRDX3 PRKAA2 PRKACG PRKD2 PRMT9 PRPH2 PRR13 PRR14L PRR23A PRR23D2 PRSS12 PRSS3 PRTN3 PRUNE1 PRXL2A PRY PSD4 PSENEN PSG6 PSMA7 PSMF1 PTGDS PTH2 PTMA PTP4A2 PTPMT1 PTPN4 PTPN5 PUM3 PWP1 PXDC1 PYGM PYGO1 PYM1 PYROXD2 QPCT QRSL1 QSOX1 QTMAN R3HCC1 RAB24 RAB33A RAB39A RAB40C RABIF RAD23A RADX RAE1 RALGPS1 RANBP10 RANGAP1 RAP1GAP RAPGEF3 RAPH1 RARRES2 RASGEF1A RASL10A RASL11A RAX2 RBBP6 RBL1 RBM25 RBM44 RBMX RBMX2 RBP3 RC3H1 RERG RFPL4A RFPL4AL1 RFX2 RGL3 RGPD8 RGS6 RHOV RIC8B RIMS2 RIN1 RIPK1 RIPPLY1 RNASE1 RNASE12 RNASEH2C RNF103 RNF141 RNF20 RNF207 RNF224 RNF31 RNF43 ROR2 RPL14 RPL15 RPL22 RPL22L1 RPL23 RPL24 RPL28 RPL35A RPL36AL RPL4 RPL7A RPS20 RPS4X RPS6 RPS6KA1 RPS6KB1 RPS7 RPSA RREB1 RRP15 RRP1B RSPH10B2 RSRC1 RSRC2 RTF1 RTKN RTTN RUFY4 RUMY1 RUMY3 RUNDC1 RUNX1 S100A6 S100A7A SAFB2 SAGE1 SALL2 SAMD1 SAMM50 SAP25 SAP30L SATL1 SAXO5 SBK1 SBK2 SCAF8 SCART1 SCEL SCFD2 SCG2 SCG3 SCGB3A2 SCIMP SCML2 SCN3B SCN4A SCN8A SCNN1D SCPEP1 SCRG1 SCX SCYL2 SDF2 SDHA SDHAF1 SDHB SDK2 SDR9C7 SEC13 SEC63 SECISBP2 SEPTIN4 SERINC2 SERP1 SERPINA2 SERPINB11 SERPINB5 SERPIND1 SERPINE2 SERTM2 SETD3 SF3B5 SFN SFSWAP SFT2D3 SFXN1 SGF29 SH3YL1 SHISA6 SHKBP1 SHMT2 SHOC2 SIDT1 SIRT1 SIRT3 SIX1 SIX5 SKI SLC16A4 SLC17A8 SLC18A1 SLC25A16 SLC25A17 SLC25A3 SLC26A1 SLC26A11 SLC2A7 SLC2A8 SLC2A9 SLC36A1 SLC36A4 SLC39A6 SLC3A1 SLC44A1 SLC46A2 SLC46A3 SLC47A2 SLC48A1 SLC51A SLC7A5 SLITRK4 SMAD1 SMARCD3 SMC5 SMCP SMDT1 SMG5 SMOC1 SMOC2 SNAP25 SNAPC4 SNRK SNRNP48 SNRPE SNX25 SNX30 SNX9 SOST SOX2 SOX9 SP110 SP140 SP6 SPAG11B SPAG7 SPAG8 SPANXA1 SPATA18 SPDYE16 SPHK2 SPMIP2 SPMIP3 SPRR2A SPRR2D SPRR2F SPRTN SPRY3 SQLE SRA1 SRBD1 SRP9 SSC5D SSH1 SSH2 ST3GAL6 STAG2 STAM STARD13 STARD3 STAT4 STAT5B STC2 STK17B STK24 STK40 STMN1 STMN2 STPG1 STRN3 STX11 STX18 STXBP6 SUCLA2 SUN1 SUPT16H SUPT4H1 SUSD6 SYCE3 SYNE3 SYNPO2L SYT10 SYT13 SYT4 SYT6 TAB2 TAC4 TAF3 TAF7 TAFA5 TALDO1 TAMM41 TANGO2 TAP1 TARDBP TAT TBC1D10C TBC1D30 TBL1X TBL3 TBX2 TCERG1 TCF12 TCN2 TCP10L TDRD7 TDRD9 TDRKH TENM1 TEPSIN TERF1 TFCP2L1 TFDP1 TFF2 TFPI2 TFR2 TGIF2 THAP10 THBS1 THOP1 TIMP3 TLCD1 TLNRD1 TLR7 TMEFF1 TMEM106A TMEM108 TMEM130 TMEM132A TMEM140 TMEM14C TMEM171 TMEM175 TMEM187 TMEM198 TMEM209 TMEM225 TMEM229A TMEM229B TMEM230 TMEM233 TMEM234 TMEM235 TMEM255A TMEM33 TMEM37 TMEM41A TMEM43 TMEM63A TMEM86B TMEM95 TMT1B TNFSF11 TNFSF12 TNFSF13 TNFSF9 TNR TOMM6 TOP3B TOPBP1 TOR1AIP2 TOR3A TP53I13 TPCN1 TPRA1 TPRG1L TPRX1 TPSD1 TRABD2B TRAPPC14 TRERF1 TREX2 TRIM27 TRIM39 TRIM39-RPP21 TRIM5 TRIM8 TRMT10C TRMT61A TRPC1 TRPM7 TRUB1 TRUB2 TSC2 TSC22D2 TSC22D4 TSGA10 TSNARE1 TSPAN1 TSPAN3 TSPY10 TSPYL1 TSTD1 TTC34 TTC36 TTC38 TTC39A TTC5 TTLL5 TTLL8 TUBAL3 TUBD1 TXNRD2 TYMS TYROBP U2SURP UBA2 UBAP1 UBAP2L UBE2C UBE2D1 UBE2Q2 UBR2 UBTD2 UBTFL1 UBXN6 UCK2 UCMA UCP3 UFD1 UGT8 UNC13C UPP2 UQCR10 URB2 URI1 USH1C USP17L10 USP17L15 USP17L25 USP17L29 USP21 USP32 USP4 USP50 UST VCX3B VDAC2 VPS16 VPS35 VPS37C VSIG8 VWA7 WASHC1 WASL WDR47 WDR76 WDR77 WEE2 WFDC5 WIPF3 WNK3 WRAP53 WSB1 XCL1 XK XRCC2 XRRA1 YARS1 YBX1 YBX3 YPEL4 YWHAB YWHAZ ZBBX ZBED1 ZBTB48 ZC3H12D ZFPL1 ZFTRAF1 ZFYVE28 ZIM2 ZMYM1 ZMYM4 ZNF142 ZNF148 ZNF157 ZNF180 ZNF219 ZNF253 ZNF257 ZNF276 ZNF284 ZNF317 ZNF319 ZNF358 ZNF385B ZNF398 ZNF415 ZNF43 ZNF440 ZNF470 ZNF474 ZNF496 ZNF501 ZNF517 ZNF518B ZNF521 ZNF560 ZNF564 ZNF565 ZNF566 ZNF597 ZNF609 ZNF620 ZNF626 ZNF652 ZNF691 ZNF701 ZNF705B ZNF726 ZNF782 ZNF784 ZNF79 ZNF799 ZNF821 ZNF830 ZNF843 ZNRF2 ZSCAN12 ZSWIM1
Column: 2864120.f1.xls-Table_S1-Table_S1_Differentially_expressed_data_from_total_RNA_logFC_log2_fold_change
Caption: Figure S1: volcano plot representing differentially expressed transcripts (primary solid tumor x normal tissues). (A.) Total RNA. (B.) MicroRNA. Blue dots: upregulated transcripts in tumor samples. Red dots: downregulated transcripts in tumor samples. Black dots: statistically nonsignificant expressed transcripts. logFC: log2 fold change. Vertical gray lines: cut-off of logFC < -1 and logFC > 1. Horizontal purple line: FDR cut-off of 0.01. Table S1: differentially expressed data from total RNA. logFC: log2 fold change. Table S2: differentially expressed miRNAs. logFC: log2 fold change  Click here for additional data file

Genes (1431): ABCA4 ABCC9 ABCE1 ABCG1 ABHD17C ABRACL ACAD9 ACADS ACKR5 ACOT13 ACOX1 ACSF2 ACSL6 ACTN3 ACTR5 ACTR6 ADAM28 ADAM29 ADAMTS13 ADAMTS2 ADAT3 ADCYAP1R1 ADGRF3 ADGRG3 ADGRG4 ADGRL1 ADRM1 AEBP1 AFG3L2 AGAP6 AGBL5 AGGF1 AGPS AJUBA AK2 AKAIN1 AKAP14 AKAP8L AKR1C1 AKR1C3 AKR1C4 AKR1E2 ALDH1A1 ALDH2 ALDOB ALKBH2 ALKBH5 ALKBH7 ALKBH8 ALX4 AMD1 AMIGO1 AMMECR1 AMTN ANAPC4 ANGEL1 ANGPT2 ANGPTL1 ANGPTL4 ANK2 ANKRD13C ANKRD17 ANKRD35 ANKRD45 ANKRD54 ANKRD62 ANKRD65 ANP32E ANTXR1 ANXA11 AP2A2 APBA3 APC2 APH1B APLP1 APLP2 APOB APOBEC3D APOBEC3G APOL1 AQP9 ARAF ARFIP1 ARGFX ARHGAP30 ARHGAP44 ARHGEF25 ARL14EPL ARNT ASAH1 ASB8 ASCL3 ASH2L ASPA ASRGL1 ASXL3 ATF5 ATG3 ATL1 ATMIN ATP11B ATP1A1 ATP23 ATP4A ATP6V0D1 ATP6V1B1 ATP6V1H ATP8B1 ATR ATRAID ATXN2 ATXN2L ATXN3L ATXN7 AURKB AVL9 AZI2 B3GAT1 B3GNT3 B4GALT2 BAHCC1 BAIAP2 BAMBI BCL3 BCORL1 BDNF BHLHA15 BHMT2 BIN2 BMAL2 BMP2 BOD1L1 BPNT2 BRD3 BRIP1 BRWD1 BTN3A1 BUD23 C16orf54 C16orf95 C1R C1S C1orf146 C2orf69 C2orf80 C3orf22 C4B C4orf36 C4orf46 C5orf15 C8orf76 C8orf82 C9orf152 CA12 CA6 CACNB3 CALHM6 CAMK2B CAMK2G CANT1 CAP1 CAP2 CAPN6 CAPZA1 CASP1 CAT CATSPER1 CATSPERG CBFA2T2 CBLB CBX3 CBX4 CCDC106 CCDC112 CCDC154 CCDC179 CCDC27 CCDC43 CCDC54 CCDC70 CCDC88C CCDC92 CCL11 CCL2 CCL25 CCNC CCNH CCNL2 CCT7 CD1D CD200R1 CD27 CD274 CD3E CD8B CDH26 CDH7 CDK14 CDK2AP1 CDK5R2 CDKN1C CDKN2A CEACAM19 CEACAM6 CEBPB CELA3B CELF2 CENATAC CENPA CEP15 CEP20 CERT1 CES4A CETN2 CFAP77 CFAP96 CFL1 CGB3 CHGB CHID1 CHML CHMP2A CHMP4C CHRAC1 CHRDL2 CHRNA5 CHRNB4 CHRNE CHSY3 CHTF8 CHUK CIAO2B CIAPIN1 CIDEA CISD1 CKM CKS1B CLASP1 CLCN3 CLDN11 CLDN17 CLEC20A CLHC1 CLIC6 CLRN1 CLU CLVS1 CNOT1 CNTNAP3 COL12A1 COL1A2 COL27A1 COL4A6 COPB2 COQ9 COX6A2 COXFA4 CPEB3 CPLANE1 CPLX4 CPM CPPED1 CPT1C CREB3 CREB3L2 CREB3L3 CREBL2 CREG2 CRELD1 CRELD2 CREM CRLF1 CRYGC CRYZL1 CS CSF3R CSPP1 CT47A11 CT47A2 CT47A4 CT83 CTCF CTDNEP1 CTIF CTSF CTSH CUL9 CX3CR1 CXCL10 CXCL11 CXCL12 CXCL13 CXXC5 CXorf49B CXorf51A CXorf65 CYBRD1 CYP11B2 CYP24A1 CYP27A1 CYP2A13 CYP2A6 CYP2C8 CYP2E1 CYP4F8 CYS1 DACT1 DAD1 DAPK2 DAZAP1 DBNL DCSTAMP DCUN1D1 DDHD1 DDX41 DDX51 DEFB106A DEFB135 DENND10 DGUOK DLL1 DNAAF3 DNAH8 DNAJA1 DNAJB14 DNAJC12 DNAJC16 DNAJC30 DNAJC5 DNASE1L2 DNMT3A DNTT DORIP1 DPEP1 DPF1 DPY19L4 DRGX DSE DTD1 DUSP21 DUSP22 DVL2 DYNLT2 DYNLT3 DYRK2 EAF1 ECHDC1 EEF1A1 EEFSEC EFCAB12 EFHD2 EFNA3 EGFL7 EGR3 EHBP1 EIF1B EIF3J EIF4EBP1 EIF4EBP3 ELAC1 ELF1 EMP1 ENDOU ENG ENHO ENO4 ENPP2 ENTPD5 EPB41L4A EPDR1 EPGN EPHB2 EPX ERAP1 ERC1 ERG ESR2 ESX1 ESYT2 ETNK1 EWSR1 EXOC1 EXOC3L1 EXPH5 F13A1 FADD FADS2 FAM156A FAM186A FAM219A FAM221B FAM228A FAM90A1 FAM91A1 FBLN1 FBN1 FBN2 FBXL20 FBXO17 FBXO34 FCER2 FDPS FEM1C FGF11 FGF8 FHL5 FIBP FJX1 FKBP6 FMO5 FN1 FNDC8 FOXA1 FOXC2 FOXE1 FOXF1 FRG2 FSCN2 FSD2 FSTL3 FUS FUT5 FXR2 FXYD5 FZD8 GABRA1 GABRA5 GABRP GADD45G GAGE12C GALNT18 GALR2 GALT GATAD1 GBF1 GBP4 GBP7 GBX1 GCNT4 GDE1 GDF6 GEMIN2 GEMIN4 GEMIN5 GFAP GGA1 GGT1 GH1 GIP GJA8 GJB5 GJB7 GLA GLB1L GLMP GLUD1 GLYATL2 GNAI3 GNG7 GNRHR GOLGA5 GOLGA8B GP1BA GPAT4 GPC6 GPER1 GPR101 GPR153 GPR15LG GPR160 GPR183 GPR20 GPR35 GPRC5C GPRC5D GPRC6A GPX1 GPX8 GREB1L GRIK2 GRIN1 GRPR GSG1 GSK3B GSTM2 GTF2A1 GTF2A2 GTF2H1 GTPBP6 GTSF1 GTSF1L GUCA2B GULP1 H2AC21 H2AC25 H2BC1 H2BC26 H3-4 H3C12 H3C14 HAAO HACD1 HAPLN4 HDAC4 HDAC7 HDLBP HEG1 HERPUD1 HES5 HGSNAT HHIP HLA-DMA HLA-DOA HMBS HNRNPH2 HOOK2 HORMAD2 HOXA1 HOXB9 HOXD4 HRG HS6ST2 HSD17B2 HSD3B7 HSDL1 HSPB3 HSPBAP1 HTR3C HTRA3 HYDIN ICAM3 ICAM5 ICOS IDH3G IDO1 IFI27L2 IFNA2 IFRD2 IFT172 IGDCC3 IGF2R IGHMBP2 IGIP IGSF22 IGSF9 IL11RA IL17D IL17F IL17RB IL18R1 IL1RAPL2 IL21R IL25 IL2RG IL31 IL36G IL37 ING4 IP6K3 IQCB1 IQCF1 IQCK IQSEC2 IRF1 IRS1 ISY1-RAB43 ITCH ITGB3 ITPKB IZUMO3 JUP KANK4 KAT2A KAT6B KBTBD3 KCNA10 KCNC4 KCND3 KCNJ14 KCNJ2 KCNJ5 KCNK4 KCNS2 KCNV1 KDF1 KDM2B KHDC1L KIAA1143 KIAA1549 KIF11 KIF12 KIF20A KIF24 KIF4A KIR2DL1 KIR3DL2 KLF15 KLF17 KLHL12 KLHL15 KLHL36 KLK8 KLRC2 KLRC4 KRT5 KRT75 KRTAP15-1 KRTAP25-1 KRTAP27-1 KRTAP5-1 KRTAP5-5 KRTAP9-3 KRTAP9-9 L1CAM LAIR2 LASP1 LCE1B LCE3C LCTL LDB2 LDHB LDHC LEPROT LGALS16 LIAS LIN7A LIPG LLGL2 LMLN LMO1 LPAR4 LRP12 LRP5 LRRC2 LRRC3 LRRC61 LRRC70 LRRFIP1 LRRIQ1 LRRIQ4 LSM7 LST1 LTB LY6G5C MAB21L2 MACIR MAD2L1 MAFF MAG MAGEA2 MAGEB6 MAGEF1 MAGI3 MANEAL MAP1B MAP2K3 MAP2K7 MAP3K11 MAPK15 MAPK6 MAPKAP1 MAPKAPK2 MAPRE3 MAPT MARCHF9 MASP1 MASP2 MBD2 MBD3L3 MCEE MCM7 MCM9 MCOLN1 MED11 MED25 MED9 MEFV MEST METTL1 MFAP5 MFF MFSD2A MIB1 MID2 MINDY4 MLEC MLIP MMACHC MMP11 MMP13 MOCS2 MORN3 MOXD1 MPHOSPH6 MPP1 MPZ MRAS MROH2B MRPL20 MRPL3 MRPL48 MRPL54 MRPS11 MRPS27 MRTFA MS4A18 MS4A5 MSLN MSX1 MTARC2 MTMR2 MTX3 MUS81 MUTYH MX2 MYH10 MYL7 MYNN MYOZ1 MYT1 N4BP2 NAA11 NAB2 NAF1 NAPSA NAT1 NDUFS1 NECTIN2 NEFL NEK10 NEK6 NELFB NEMP1 NHLH1 NHLRC3 NID2 NINJ2 NKAPL NKD2 NKX2-4 NLRP1 NLRP8 NME4 NME5 NME7 NOL6 NONO NOX4 NPIPA8 NR2F1 NRAP NRBF2 NRF1 NRXN1 NTHL1 NUAK1 NUDT11 NUDT4 NUP133 NUP155 NUP62 NUP85 NUSAP1 NUTM1 NUTM2B NWD1 OAS1 OAS2 OBSCN ODF2L OGDHL OLFM1 OLFM3 OPRD1 OPTC OR10A2 OR10H4 OR10S1 OR2B6 OR2D3 OR2T5 OR4C15 OR4D11 OR4F15 OR4N2 OR4Q3 OR51G1 OR51M1 OR51Q1 OR51S1 OR52I1 OR52K1 OR56A3 OR5D16 OR5D18 OR5I1 OR5L1 OR6C2 OR6P1 OR8J1 OSCP1 OSGEP OSM OSMR OTOF OVCA2 OVGP1 OVOL1 P3H4 PABPC1L2B PAFAH1B1 PAGE2 PALM2AKAP2 PANK3 PAPPA2 PARP10 PASK PBLD PCDHA3 PCDHA9 PCDHAC1 PCDHB14 PCDHGA10 PCDHGB3 PCF11 PCMT1 PCNP PCNT PCP4 PCSK6 PDCD6IP PDHX PDXDC1 PDYN PDZD8 PEBP4 PEDS1-UBE2V1 PEX16 PEX2 PF4 PFKL PFN4 PGBD4 PGD PGM2L1 PGR PGRMC1 PHETA1 PHETA2 PHF10 PHF12 PHF3 PHGR1 PHIP PHLDA2 PHLDB3 PIGO PIGR PIGY PIK3CB PIM3 PINLYP PIR PKD1L3 PKHD1L1 PKM PKP3 PLA2G4E PLA2G7 PLAG1 PLB1 PLCB1 PLCB2 PLCD1 PLCXD1 PLD4 PLEKHA8 PLEKHG3 PLEKHM1 PLEKHM3 PLK3 PLOD3 PLSCR2 PLXDC1 PLXNC1 PMS2 PNMA2 PODNL1 POLR1C POLR1E POLR3K POMK POU5F1 POU5F1B PPARD PPCDC PPIG PPM1L PPP1R12B PPP1R26 PPP2R2B PPP2R2C PPP4R4 PRAMEF19 PRAMEF2 PRAMEF6 PRB1 PRDM1 PRDM10 PRDX3 PRKAA2 PRKACG PRKD2 PRMT9 PRPH2 PRR13 PRR14L PRR23A PRR23D2 PRSS12 PRSS3 PRSS50 PRTN3 PRUNE1 PRXL2A PRY PSD4 PSENEN PSG6 PSMA7 PSMF1 PTGDS PTH2 PTMA PTP4A2 PTPMT1 PTPN4 PTPN5 PUM3 PWP1 PXDC1 PYGM PYGO1 PYM1 PYROXD2 QPCT QRSL1 QSOX1 QTMAN R3HCC1 RAB24 RAB33A RAB39A RAB40C RABIF RAD23A RADX RAE1 RALGPS1 RANBP10 RANGAP1 RAP1GAP RAPGEF3 RAPH1 RARRES2 RASGEF1A RASL10A RASL11A RAX2 RBBP6 RBL1 RBM25 RBM44 RBMX RBMX2 RBP3 RC3H1 RERG RFPL4A RFPL4AL1 RFX2 RGL3 RGPD8 RGS6 RHOV RIC8B RIMS2 RIN1 RIPK1 RIPPLY1 RNASE1 RNASE12 RNASEH2C RNF103 RNF141 RNF20 RNF207 RNF224 RNF31 RNF43 ROR2 RPL14 RPL15 RPL22 RPL22L1 RPL23 RPL24 RPL28 RPL35A RPL36AL RPL4 RPL7A RPS20 RPS4X RPS6 RPS6KA1 RPS6KB1 RPS7 RPSA RREB1 RRP15 RRP1B RSPH10B2 RSRC1 RSRC2 RTF1 RTKN RTTN RUFY4 RUMY1 RUMY3 RUNDC1 RUNX1 S100A6 S100A7A SAFB2 SAGE1 SALL2 SAMD1 SAMM50 SAP25 SAP30L SATL1 SAXO5 SBK1 SBK2 SCAF8 SCART1 SCEL SCFD2 SCG2 SCG3 SCGB3A2 SCIMP SCML2 SCN3B SCN4A SCN8A SCNN1D SCPEP1 SCRG1 SCX SCYL2 SDF2 SDHA SDHAF1 SDHB SDK2 SDR9C7 SEC13 SEC63 SECISBP2 SEPTIN4 SERINC2 SERP1 SERPINA2 SERPINB11 SERPINB5 SERPIND1 SERPINE2 SERTM2 SETD3 SF3B5 SFN SFSWAP SFT2D3 SFXN1 SGF29 SH3YL1 SHISA6 SHKBP1 SHMT2 SHOC2 SIDT1 SIRT1 SIRT3 SIX1 SIX5 SKI SLC16A4 SLC17A8 SLC18A1 SLC25A16 SLC25A17 SLC25A3 SLC26A1 SLC26A11 SLC2A7 SLC2A8 SLC2A9 SLC36A1 SLC36A4 SLC39A6 SLC3A1 SLC44A1 SLC46A2 SLC46A3 SLC47A2 SLC48A1 SLC51A SLC7A5 SLITRK4 SMAD1 SMARCD3 SMC5 SMCP SMDT1 SMG5 SMOC1 SMOC2 SNAP25 SNAPC4 SNRK SNRNP48 SNRPE SNX25 SNX30 SNX9 SOST SOX2 SOX9 SP110 SP140 SP6 SPAG11B SPAG7 SPAG8 SPANXA1 SPATA18 SPDYE16 SPHK2 SPMIP2 SPMIP3 SPRR2A SPRR2D SPRR2F SPRTN SPRY3 SQLE SRA1 SRBD1 SRP9 SSC5D SSH1 SSH2 ST3GAL6 STAG2 STAM STARD13 STARD3 STAT4 STAT5B STC2 STK17B STK24 STK40 STMN1 STMN2 STPG1 STRN3 STX11 STX18 STXBP6 SUCLA2 SUN1 SUPT16H SUPT4H1 SUSD6 SYCE3 SYNE3 SYNPO2L SYT10 SYT13 SYT4 SYT6 TAB2 TAC4 TAF3 TAF7 TAFA5 TALDO1 TAMM41 TANGO2 TAP1 TARDBP TAT TBC1D10C TBC1D30 TBL1X TBL3 TBX2 TCERG1 TCF12 TCN2 TCP10L TDRD7 TDRD9 TDRKH TENM1 TEPSIN TERF1 TFCP2L1 TFDP1 TFF2 TFPI2 TFR2 TGIF2 THAP10 THBS1 THOP1 TIMP3 TLCD1 TLNRD1 TLR7 TMEFF1 TMEM106A TMEM108 TMEM130 TMEM132A TMEM140 TMEM14C TMEM171 TMEM175 TMEM187 TMEM198 TMEM209 TMEM225 TMEM229A TMEM229B TMEM230 TMEM233 TMEM234 TMEM235 TMEM255A TMEM33 TMEM37 TMEM41A TMEM43 TMEM63A TMEM86B TMEM95 TMT1B TNFSF11 TNFSF12 TNFSF13 TNFSF9 TNR TOMM6 TOP3B TOPBP1 TOR1AIP2 TOR3A TP53I13 TPCN1 TPRA1 TPRG1L TPRX1 TPSD1 TRABD2B TRAPPC14 TRERF1 TREX2 TRIM27 TRIM39 TRIM39-RPP21 TRIM5 TRIM8 TRMT10C TRMT61A TRPC1 TRPM7 TRUB1 TRUB2 TSC2 TSC22D2 TSC22D4 TSGA10 TSNARE1 TSPAN1 TSPAN3 TSPY10 TSPYL1 TSTD1 TTC34 TTC36 TTC38 TTC39A TTC5 TTLL5 TTLL8 TUBAL3 TUBD1 TXNRD2 TYMS TYROBP U2SURP UBA2 UBAP1 UBAP2L UBE2C UBE2D1 UBE2Q2 UBR2 UBTD2 UBTFL1 UBXN6 UCK2 UCMA UCP3 UFD1 UGT8 UNC13C UPP2 UQCR10 URB2 URI1 USH1C USP17L10 USP17L15 USP17L25 USP17L29 USP21 USP32 USP4 USP50 UST VCX3B VDAC2 VPS16 VPS35 VPS37C VSIG8 VWA7 WASHC1 WASL WDR47 WDR76 WDR77 WEE2 WFDC5 WIPF3 WNK3 WRAP53 WSB1 XCL1 XK XRCC2 XRRA1 YARS1 YBX1 YBX3 YPEL4 YWHAB YWHAZ ZBBX ZBED1 ZBTB48 ZC3H12D ZFPL1 ZFTRAF1 ZFYVE28 ZIM2 ZMYM1 ZMYM4 ZNF142 ZNF148 ZNF157 ZNF180 ZNF219 ZNF253 ZNF257 ZNF276 ZNF284 ZNF317 ZNF319 ZNF358 ZNF385B ZNF398 ZNF415 ZNF43 ZNF440 ZNF470 ZNF474 ZNF496 ZNF501 ZNF517 ZNF518B ZNF521 ZNF560 ZNF564 ZNF565 ZNF566 ZNF597 ZNF609 ZNF620 ZNF626 ZNF652 ZNF691 ZNF701 ZNF705B ZNF726 ZNF782 ZNF784 ZNF79 ZNF799 ZNF821 ZNF830 ZNF843 ZNRF2 ZSCAN12 ZSWIM1
Column: 2864120.f1.xls-Table_S1-Unnamed_7

Paper: PMC6038674
